Paper: PMC10927884
Gene lists read by software from the paper's tables and supplementary files (Rummagene). Names were converted to human gene symbols, whatever the organism studied; row order is not kept.

Column: 13346_2023_Article_1459.nxml-Table_1-Formulationcode
Genes (5): ATP5PF F2 F3 F5 F7
